Gene lists read by software from the paper's tables and supplementary files (Rummagene). Names were converted to human gene symbols, whatever the organism studied; row order is not kept.

Genes (8): C2, C3, C4A, C5, C6, C7, CD2, CD4
Column: JCVJS-13-212.nxml--Involvement
Caption: successfully applied.[6] Case reports about alternative treatment approaches to spinal GCTs are briefly reviewed [**Table 1**]  Alternative treatment approach to spine giant cell tumorsL4 and L5L3C6C1T1SacrumT4C7C5C2T11C4C3L2

Paper: PMC9274672
